Paper: PMC12132825
Source: Rummagene, which extracts columns of genes from supplementary tables. Genes are given as human symbols even where the study used another organism, and not in the table's order.

Column: JAH3-14-e036931-s001.pdf-2-Biomarker
Genes (7): CCL2, CXCL8, GDF15, IL6, NEFL, NGF, TNF
